Gene lists read by software from the paper's tables and supplementary files (Rummagene). Names were converted to human gene symbols, whatever the organism studied; row order is not kept.

Genes (183): A4GALT ABCB11 ABCC8 ACSS2 ACVR1C ANK1 ANKRD27 ARAP1 ARF5 ASCL2 ASH1L ATG16L1 ATP11A BAIAP2L1 BLVRA BPTF BRAF BRI3 C17orf58 C1orf185 CAMK2B CBFA2T3 CCM2 CCT3 CDC123 CDKAL1 CDKN2C COA1 COBLL1 CTBP1 DGKB DGKD DMWD EFNA1 EGF ELOVL5 EMG1 EML2 ENTR1 ERAL1 FADS1 FADS2 FAF1 FAM234A FCHSD2 FEN1 FN3K FN3KRP FOXA2 FOXK2 FSCN3 FTO G6PC2 GAD2 GCC1 GCK GCKR GGT7 GIPR GLIS3 GLMP GLP1R GON4L GP2 GRB14 GRM8 GSS GYPA HCN3 HECW1 HHEX HMG20A HMGXB4 HNF4A HNRNPC IDE IFT80 IGF2BP2 INPP5E JAZF1 JMJD1C KCNJ11 KCNQ1 KIF11 KPNA4 LMTK2 LPCAT3 LUC7L MACF1 MACO1 MAEA MDH2 MEIOSIN MTNR1B MYH7B MYL7 MYO9B MYRF NACAD NCOA6 NCR3LG1 NKAPL NOM1 NOSTRIN NUDCD3 NUDT3 NUDT5 OR10Z1 OR2T6 OR51L1 PAQR6 PAX4 PDCD5 PDX1 PEAK1 PEPD PFAS PGAP6 PIEZO1 PKLR PMF1 POLD2 PRC1 PSTPIP1 PTEN QPCTL QTGAL RAB11FIP3 RAB40B REEP3 RHBDL1 RHBG RREB1 SAG SBF2 SCAMP3 SEC61A2 SINHCAF SIRT3 SLC16A11 SLC16A13 SLC25A44 SLC2A2 SLC30A8 SLC38A11 SMC4 SMG5 SMIM19 SNRPD2 SPC25 SPRED2 SPTA1 SRRM3 STARD10 STEAP1 STYXL1 SWAP70 SYMPK TBC1D5 TBCD TECPR1 TENT5C TET2 TFRC TMEM258 TMEM79 TMPRSS6 TOM1 TP53INP2 TRIM59 TRPC4AP TSACC UBE2E2 UBE3C UNK URGCP UTS2R VPS33B WDR45B WFS1 YKT6 ZEB2 ZMIZ1
Column: 12929_2025_1137_MOESM2_ESM.xlsx-Table_S5-Unnamed_3

Genes (308): ABCB11 ABCC1 ABCC8 ABCG2 ABO ACACB ADAM15 ADAMTS13 ADAMTS7 ADCY5 AEBP1 AFMID ALDH2 AMPD3 ANAPC4 ANK1 ANKH APOE ARAP1 ARHGAP25 ARHGAP45 ARK2N ARL15 ARPC1A ASCC2 ASH1L ATAD2B ATP11A ATP2B4 ATXN2 ATXN7L3 AXIN1 AXL BBS9 BCL11A BET1L BLVRB BMP8A BSN C13orf46 C2CD2L C3orf62 CAMK2B CARMIL1 CBX5 CCDC62 CCND2 CCSER1 CCT3 CDC123 CDC14A CDH1 CDH3 CDKAL1 CDKN2A CERS2 CERS6 CFAP410 CFAP97D2 CIMIP4 CMIP COBLL1 COL2A1 CPAMD8 CPVL CTSS CTU2 CUX2 CYP2R1 DALRD3 DDA1 DDX50 DENND2D DGAT1 DGKD DHRS13 DIP2B DNLZ DUSP9 EBF1 EGF EIF2B4 EOMES EPM2A ERAL1 FADS2 FADS3 FAF1 FAM186A FAM234A FIG4 FN3K FN3KRP FNDC3B FOXA2 FOXN2 FOXN3 FTO G6PD GAD2 GALNS GAS6 GCK GCKR GFI1B GIPR GLIS3 GLP1R GPR155 GPSM1 GRB14 GRIK3 GRIN2A H2BC4 HACD3 HACL1 HBA2 HBB HBS1L HK1 HKDC1 HMG20A HNF1B HNF4A HSPA4 IGF2BP2 IGFBP5 IL1RAPL1 IMPDH2 INPP5E IP6K1 ITGB2 JAZF1 KCNJ11 KCNQ1 KEL KIF11 KIF1C KIFBP KLHDC4 KLHL29 LRIG1 LUC7L MACF1 MACO1 MAD1L1 MADD MCF2L MFSD2B MINDY1 MKRN2 MLXIPL MPDU1 MTNR1B MYBPC3 MYH9 MYO15A MYO5C MYO9B MYPN NAA25 NBEAL1 NDOR1 NDUFAF6 NECTIN2 NFIC NFKBIL1 NGFR NLGN1 NOSTRIN NOTCH2 NPRL3 NR1H3 NSF NUDCD3 NUP133 OBP2B OLA1 OPRL1 OR10Z1 OR51E2 OR6Y1 OR8S1 OXSR1 PACC1 PAX4 PBLD PDCD5 PDGFC PDX1 PFAS PFKFB2 PFKL PFKM PFKP PGAP6 PHB2 PIEZO1 PKD2L1 PLCB1 PLCB3 PLD1 PLEK PLEKHH2 PLEKHO1 PLGRKT PLXND1 PPARG PPIL6 PROX1 PRPF31 PSEN1 PSMD13 PTBP1 PTEN PTPN11 PTPRH QPCT QTGAL RAB10 RAB40B RAI1 RASGRP1 RGS11 RGS17 RHAG RHCE RIPOR2 RMI2 RNF123 RPH3A RPS6KB1 RREB1 RSRP1 RTN4 RUFY2 SBF2 SCRN3 SEC16A SENP1 SF3B6 SGF29 SGSM1 SHBG SHC3 SINHCAF SIRT3 SLC16A9 SLC20A2 SLC25A37 SLC2A2 SLC30A8 SLC4A1 SLC7A7 SLCO1B1 SLCO1B3-SLCO1B7 SMG5 SMIM1 SOS1 SOS2 SOX30 SPC25 SPTA1 SPTB ST6GAL1 STKLD1 SUPV3L1 SWAP70 TAS1R1 TBCD TCF7L2 TENT5C TET1 TET2 TFR2 TFRC THADA TKT TMC6 TMC8 TMEM131L TMEM50A TMEM79 TMPRSS6 TNFRSF13B TNRC6C TOM1 TOMM40 TOP3A TOX3 TP53 TRAIP TRIM58 TRMO TSPAN15 TTC6 TUBA1C UBE2D4 UBE2E2 USP36 VPS13A VPS26A VSX1 WDR26 WFS1 YKT6 ZKSCAN5 ZMIZ1
Column: 12929_2025_1137_MOESM2_ESM.xlsx-Table_S6-Unnamed_3

Genes (71): ACSS2 ACVR1C ANK1 ASH1L ATP11A BPTF BRAF CDKAL1 DGKB DGKD ELOVL5 FADS1 FAF1 FCHSD2 FN3K FOXA2 FSCN3 FTO GALNS GCK GCKR GLIS3 GLP1R GP2 HMGXB4 HNF4A HNRNPC IGF2BP2 INPP5E JAZF1 KCNQ1 KIF11 LMTK2 LPCAT3 LUC7L MACF1 MACO1 MTNR1B MYO9B NKAPL NOM1 OR2T6 PEAK1 PEPD PFAS PGAP6 PIEZO1 PLD1 REEP3 RHBDL1 RREB1 SAG SBF2 SINHCAF SIRT3 SLC16A11 SMG5 SPTA1 SRRM3 TBC1D5 TBCD TENT5C TFRC TMC6 TMPRSS6 UBE2E2 UBE3C UNK WFS1 ZEB2 ZMIZ1
Column: 12929_2025_1137_MOESM2_ESM.xlsx-Table_S7-Unnamed_3

Genes (148): ABCB11 ACVR1C ANTXR1 ANXA9 ARAP1 ARNT ATG16L2 ATRAID ATXN7 BLVRA C2CD4A CAD CAMK2B CAMKMT CCDC9B CCM2 CDC123 CDK8 CDKAL1 CDKN2C CERS2 CERS6 COA1 CRY2 CTXND2 DAGLA DGKB DMXL2 DNAJC5G EIF3I EML2 EPO FADS1 FADS2 FAF1 FAM20A FAM234A FCHSD2 FEN1 FNDC4 FOXA2 FTO G6PC2 GAD2 GCK GCKR GIGYF1 GIPR GLIS3 GLP1R GNB2 GPN1 GRB10 GTF2I GTF3C2 H2AZ2 HECW1 HMG20A IDE IFT172 IGF2BP2 INAFM2 ITGA6 JMJD1C KANK1 KCNQ1 KIF11 KPNA6 KPNB1 KRTCAP3 LMBR1 MAEA MAP2K6 MDH2 MPV17 MRPL33 MTNR1B MYL7 MYO3A MYRF NACAD NOM1 NOSTRIN NPEPPS NRBF2 NRBP1 NUDCD3 NUDT5 PAX4 PCSK1 PDE6C PDK1 PDX1 PEAK1 PEPD POLD2 POR PPM1G PRC1 PRKAR1A RALGAPA2 RAPGEF4 RBKS RCCD1 RFX6 RNF6 RREB1 SAYSD1 SEC61A2 SGSM1 SINHCAF SIX2 SIX3 SLC16A11 SLC16A13 SLC18A2 SLC2A2 SLC30A3 SLC30A8 SLC4A1AP SLC5A6 SNRPD2 SNX17 SPATA31H1 SPC25 SRRM3 STARD10 STEAP1 STEAP2 STK39 STYXL1 SUPT7L TECPR1 TFR2 TMEM258 TMEM39B TRIM54 TXLNA UNK URGCP VPS13C VPS33B WARS1 WDR25 WFS1 YKT6 ZNF512 ZNF638
Column: 12929_2025_1137_MOESM2_ESM.xlsx-Table_S8-Unnamed_3

Genes (23): ABCB11 ACVR1C ANTXR1 ATXN7 CAMK2B CDKAL1 CTXND2 DGKB DNAH8 G6PC2 GCK GCKR GLP1R IGF2BP2 NOM1 NOSTRIN PDK1 RREB1 SPC25 SRRM3 TECPR1 WFS1 ZNF638
Column: 12929_2025_1137_MOESM2_ESM.xlsx-Table_S9-Unnamed_3

Genes (157): ABCB10 ABCB11 ACTN4 ADAM12 ADARB2 ADCY5 ADCY9 AGO1 AGO2 ALDH2 AMT AP3B1 ARAP1 ARAP3 ARHGAP1 ARHGEF3 ARMC9 ATP9B BABAM2 BACE2 CADPS CAMK2B CARD14 CAST CCSER1 CD44 CDC123 CDC42SE2 CDKAL1 CKAP5 CNTNAP4 CREB3L1 CRY2 CSMD1 CTBP1 CTNNBL1 DAGLA DCBLD1 DGKB DHRS7B DHX58 DMXL2 DNLZ DPYSL5 DSCAM ELP1 ENTR1 ERC2 FADS2 FAM234A FAT3 FBRSL1 FOXA2 FOXN3 FOXP1 GAD2 GATAD2A GBA3 GCK GCKR GIPR GLIS3 GLP1R GMDS GPN1 GRB10 HDAC9 HMG20A IGF1R IGF2BP2 JAG2 JDP2 JMJD1C KANK1 KCNQ1 KDM2B KIF6 KIRREL3 LIN9 LMO1 LRRTM4 MADD MAN1A1 MAP2K6 MED30 MIER3 MKLN1 MRPL33 MTNR1B MYL7 NDUFAF6 NFATC2 NFATC3 NIPSNAP3B NUP133 PARVG PAX4 PCSK1 PDE6C PDX1 PHF10 PIP5K1B PLCB1 PRDM11 PRDM5 PROX1 PSORS1C1 QPCT QPCTL RCCD1 RGS17 RGS9 RNF6 RPS6KA1 RREB1 RTN4 RTN4RL1 SERINC5 SGCD SGSM1 SH2D4A SLC12A8 SLC18A2 SLC24A2 SLC2A2 SLC30A8 SLC39A12 SLC5A6 SLCO4A1 SNX30 SPATA31H1 SPATS2L SPC25 SRRM3 SUSD4 TAFA2 TCF7L2 THOC7 TMEM182 TMEM258 TPH2 UBE3C VARS1 VPS13C VTA1 WARS1 WDR25 WDR4 WFS1 WIPI1 WNK2 YKT6 ZAN ZBTB38 ZFHX3 ZHX3 ZMAT4
Column: 12929_2025_1137_MOESM2_ESM.xlsx-Table_S10-Unnamed_3

Genes (68): ABCB11 ACVR1C ARAP1 BLVRA CAMK2B CCM2 CDC123 CDKAL1 CDKN2C COA1 DGKB EML2 FADS1 FADS2 FAF1 FCHSD2 FEN1 FOXA2 FTO G6PC2 GAD2 GCK GCKR GIPR GLIS3 GLP1R HECW1 HMG20A IDE IGF2BP2 KCNQ1 KIF11 MAEA MDH2 MTNR1B MYL7 MYRF NACAD NOM1 NOSTRIN NUDCD3 NUDT5 PAX4 PDX1 PEAK1 PEPD POLD2 PRC1 RREB1 SEC61A2 SINHCAF SLC16A11 SLC16A13 SLC2A2 SLC30A8 SNRPD2 SPC25 SRRM3 STARD10 STEAP1 STYXL1 TECPR1 TMEM258 UNK URGCP VPS33B WFS1 YKT6
Column: 12929_2025_1137_MOESM2_ESM.xlsx-Table_S11-Unnamed_3

Genes (52): A4GALT AAMP ARF5 ARPC2 ASCL2 BCL2L11 BGLAP CCDC18 CCT3 CRHR2 CTBP1 CYB5R3 DR1 ELOVL5 FADS1 FN3K FOXA2 GAD2 GLMP GPBAR1 GTPBP1 HMGXB4 IFT80 IGF2BP2 JOSD1 KIF11 KPNA2 LEP MAEA MAPK4 NCAPG NKX6-3 PAQR6 PDCD5 PEAK1 PMF1 PNKD PRC1 QPCT RNF11 SENP2 SMG5 SMIM19 SMIM29 SNAPC4 STEAP2 TBCD TMEM178B TOM1 TRIM59 TSACC YKT6
Column: 12929_2025_1137_MOESM2_ESM.xlsx-Table_S12-Supplementary_Table_12_Significant_genes_for_HbA1c_in_the_TWAS

Genes (39): ATRAID C1orf74 C2CD4A CAD CTSK CTSS FADS1 FAM167B FBLL1 FOXA2 GAD2 GIGYF1 GOLPH3L HMGXB4 IFT80 IQCC KANK1 KIF11 KPNA6 MAEA NRBP1 PEAK1 POGZ PPM1G PRC1 QPCT RBBP4 RNF11 SLC18A2 SLC5A6 STEAP2 TMED4 TMEM178B TMEM39B TOM1 TRIM54 TTL WARS1 YKT6
Column: 12929_2025_1137_MOESM2_ESM.xlsx-Table_S13-Supplementary_Table_13_Significant_genes_for_fasting_glucose_in_the_TWAS

Paper: PMC12096723
